Paper: PMC12561631
Gene lists read by software from the paper's tables and supplementary files (Rummagene). Names were converted to human gene symbols, whatever the organism studied; row order is not kept.

Column: biology-14-01413.nxml-Table_1-Gene_Name
Genes (7): CASP6 CYP7A1 DNAJB6 GAPDH GCK HSPA4 NPR2

Column: biology-14-01413.nxml-Table_3-Symbol
Genes (8): ALDH7A1 CYB5R2 FBLN7 HHIPL2 MYOC NEFM PRXL2B RBP7
